Gene lists read by software from the paper's tables and supplementary files (Rummagene). Names were converted to human gene symbols, whatever the organism studied; row order is not kept.

Genes (12): AIM2, CARD8, CASP1, CASP5, IFI16, MEFV, NEK7, NLRC4, NLRP1, NLRP3, NLRP6, NLRP7
Column: 41431_2020_631_MOESM2_ESM.docx-0-Gene
Caption: metabolic syndrome, neurodegenerative diseases, and cancer. Detailed literature revision is reported in Supplementary File **2**  Supplementary File 2

Paper: PMC7608315
